Paper: PMC6090732
Gene lists read by software from the paper's tables and supplementary files (Rummagene). Names were converted to human gene symbols, whatever the organism studied; row order is not kept.

Column: 12864_2018_4974_MOESM2_ESM.xlsx-CD--CL_different_gene-Additional_file_2_The_expression_profile_of_DEGs_in_the_dry_and_lactation_periods
Caption: Totally **2**  The expression profile of DEGs in the dry and lactation periods. (XLSX 387 kb)
Genes (2353): PRAP1, VSTM5, SYT11, MASTL, TPGS2, RGS17, SLC26A9, SFTPC, CATSPERT, EFNA3, MMP28, CMTM5, TSPAN11, TIMD4, PRSS35, CXCR5, LAX1, PPEF2, HAPLN1, PLCG2, CYP1A1, GABRD, CD6, GABRP, CDC25C, CHI3L2, ATAD5, ITGA5, SEC14L2, RASAL3, ADM, OTOP1, DLX4, ETV1, VPREB3, SHANK2, SCNN1B, ALOX5, E2F1, SLITRK2, FN3K, BHLHE41, KIF19, TUBB3, TMPRSS4, TNFRSF19, DOK6, CXCL14, KIF18B, CLDN11, NPAS3, CCN5, TNFSF13B, AHSG, FBXO41, NCAM2, CYFIP2, RUMY1, SKA2, MPP2, CRABP1, LAMP3, PARVG, ZNF385C, PAK1, MN1, MCF2, CSMD1, TMPRSS15, SLC22A17, FAM163A, IRAG1, EPS8L2, SLC24A5, TDRD12, SLC9A3, NAAA, BLM, CSF2RB, RND2, UPP1, OSR1, RGS10, ZCCHC18, NDNF, SKAP1, PLXNC1, CSF1R, ITPKA, CPM, KIFC1, GIMAP4, CD96, AMY2B, FILIP1, HRG, CD8A, IRAG2, CDKL2, PLD5, NCR3, INCENP, FCER1A, ACTN2, KBTBD12, ASB11, TTC6, DIPK1B, PAQR9, FGFBP1, TENM4, GJB1, IRF8, GARNL3, KCNH2, GFRA3, SFRP2, SLC10A6, FBXL22, AHCYL2, TP63, PAX7, VMP1, TMC5, UBASH3A, CD52, ATP1A2, NT5E, CCR9, AVPI1, CEP128, TRPC4, NFATC1, ADA, WFDC1, ITGB7, CCDC68, DOCK10, STC2, MCM8, MIS18A, NELL2, ZNF404, JPH4, MUSTN1, KCND3, ASAH2, CHRM4, DPP4, EPHB3, GADL1, GRIN2C, SLC35F3, KCNAB2, CCDC138, RERG, LGR5, OOSP1, FREM2, GCNT3, CCNB2, CLNK, TECTB, SERPINA1, GPM6A, ZPBP2, SPN, HPCAL4, AVIL, PLB1, ALDOC, EDAR, TTF2, GPR82, PRDM11, CCR4, LRRC42, CCDC80, SPP1, SPATA16, SPTSSB, PTGDS, HSD11B1L, LRR1, TIE1, PIK3R6, CENPH, TDRD9, CCNB1IP1, GJB4, LUZP2, NOS3, ELAVL3, DEFB4A, CD74, LRP12, CARMIL3, SCG2, IL1RAPL1, IL3RA, SCUBE2, PTX3, CALML5, CD4, IKZF1, GALNT4, SLC25A35, DCDC2, GALNT6, KCNK2, C1QTNF12, CPXM1, CD300LF, GJA9, TLL2, ADAMTS20, MMP23B, SLC35F1, TNIP1, POLE, SYCP3, HSD17B14, PCCB, NUPR1, PMCH, HOMER1, DSN1, ARHGEF25, DNMT3A, TENM2, CLDN23, RBFOX3, FAM216B, TNFRSF6B, PDE3B, PROM2, LETM2, LIG1, ADAMTSL1, CFL2, MELK, MATK, CYP2R1, PTGFR, TLR2, AMZ1, CDHR1, KLK10, CENPA, GZMH, PTPRN2, VIT, RETN, KCNJ11, MCM6, DKK1, ACSM3, SYT12, RNASE6, PHF7, ADORA3, ADM2, MAD2L1, CNR1, CHRNA3, GIMD1, TICRR, SEMA4A, DBP, CCR7, WDR86, GPC2, WNT5A, TUBB4A, TMEFF1, HHAT, CFI, RHOH, DEPDC1B, FCGR2C, CHL1, GRHL3, DES, TMEM54, PAH, DNAH3, MS4A7, AXDND1, RNF180, GZMM, SAMD3, SPAG6, H2AZ1, DOCK8, EPHB6, GDF5, AR, SLAMF6, SLC25A31, ADCY1, FBXO5, TCEA3, KALRN, DLGAP5, TTYH2, TSPYL5, GPR141, KIAA1549, C3AR1, RBBP8NL, LRRC55, SOX21, HK2, PRDM14, GPR55, CENPF, BRI3BP, TMEM190, DTX4, MYO3A, H2AC7, LTB4R2, ANKDD1B, KCNJ5, PBX4, SPINK6, PROKR2, LTA, ANO1, CNN1, CD3D, KIF18A, MMP7, DNAJC30, DCLRE1B, TRIM72, RBM11, NKX2-2, PCLO, MYH2, CDC25B, PTCHD1, DIRAS2, KCNMB1, B3GNT8, POC1A, CCNE1, TMEM102, ANTXR1, RFC4, CDK1, AMH, DEPDC7, NCAPH, AGMO, VANGL2, ICOSLG, GRID2, TMEM40, NEIL3, CCDC102B, KIF6, LIPC, NIM1K, SPP2, FFAR2, SLC13A5, CERS4, TONSL, SCN3A, NTNG1, GREB1, KCNQ5, RELT, SLIT1, ALPK2, IRF1, FHL5, SH3BGR, GDF15, RPP25, MRGPRF, IFNG, NLGN1, ADGRB2, CEP55, ADRA2A, SPEF2, SLC18B1, SDS, CLEC6A, CTPS1, PCDHB4, TNFSF11, CENPO, POPDC2, GZMK, PLIN4, SV2B, PCLAF, TRPC5, KCNK3, SLC27A6, HES4, ADGRE3, SIX2, OSGIN1, MELTF, MFSD2A, TPSAB1, MDK, KRT76, KRT24, C1QTNF3, KCNT1, MYO1G, HMMR, TLDC2, LHFPL4, CCR1, COL26A1, SLC1A5, SH2D2A, UROC1, CYP2S1, PLCB2, CNTNAP3, GPR65, ACSM5, EYA2, CSRP1, SRPX, ADGRG3, ARRDC5, LARGE2, MGAT3, CDCA3, TLN2, TOGARAM2, TPM2, XCL1, ARHGAP4, NUP43, MYBL2, SANBR, NGFR, QPRT, CALB1, UBAP1L, TRPV6, CYP1B1, TTR, CDH18, DNHD1, SERPINI1, SOX8, IRF4, JPH2, NXPH2, NOL4, CNNM1, RECQL4, LCTL, ZG16B, AK9, GTSE1, CDCA2, LRRIQ1, AMN, FOXL1, H2BC3, ERN2, GFI1, MS4A1, ZDHHC19, NCAPG, BTN3A2, ASNS, PTGER2, ZNF346, CD209, IL16, CXCL9, ESCO2, BEST4, SLC13A3, TLR10, SLC44A4, RCCD1, ANKRD33B, CCNA2, CACNA1G, CFB, MND1, SPDL1, CDC20, SYNPO2, RAB19, JCHAIN, SLC23A1, RGCC, ARHGAP45, SYT8, ANKH, SGO2, TEX13A, ARSL, FAM81A, MTUS2, DZANK1, H2AC6, CDH11, MPEG1, PTN, HAS2, SEC14L4, CCDC30, SFRP1, RIMS1, STK32B, CDT1, ART3, CTSC, CDH13, ZNF483, FOXF1, CYP39A1, PLTP, CHEK1, ADARB1, MGME1, GJA4, DMBT1, EQTN, TIGIT, SOWAHD, ZNF91, DSG3, NUF2, CSF3, SLCO4A1, FGF1, GNA14, FAM78A, SIGLEC1, CCDC181, CD22, ASIP, KCNA4, P2RY10, SIT1, OR9Q2, INSYN2B, TEX22, FRMD5, ITGA4, HOXA10, SORCS3, ENPEP, LRCH4, COXFA4L2, GGH, CCDC160, EXO1, PDZK1IP1, CAPN14, H2BC21, NTS, CXCL11, GPR34, P3H2, FEN1, PF4, SKA1, PLEKHB1, KLK12, KLHL6, CPA5, ANKRD29, PAX8, SMTN, FAM117A, FANCD2, SDR9C7, LAMC3, STMN1, DHCR24, H2AC12, APOBEC3B, SHC4, SAP25, TNFSF14, EFCC1, RAD18, TESPA1, HYAL2, HS3ST6, CATSPER4, LY75, CDH17, GK, ZC4H2, GSTT1, DGKB, GSTM2, CRISP3, CXCL13, P2RY12, AP3M2, STK26, TNS1, ACER2, RFWD3, P2RX3, CITED4, AQP9, GLI1, KCTD15, MOV10L1, FAM169A, LSAMP, FNDC9, KLRF2, SHISAL1, THEM5, C1QTNF2, ST8SIA1, GAS2L3, SLC14A2, SULT1B1, ERAS, CENPU, DNA2, KCNJ9, SDR16C5, TMEM71, MIA, MYLK2, KIRREL3, CDH24, IRX3, ABHD12B, MIS18BP1, TEF, EFNA2, NWD1, ARHGEF19, TEX101, CCDC175, SPEG, EGFLAM, CYBB, MSTN, TNFSF8, ABCC5, RCAN3, KRT80, PRKAR2B, BDH1, VSIG1, FNDC1, CDKN3, SAPCD2, FGF11, SSC4D, DEPDC1, SLC16A3, SELP, OIP5, S100A1, MYORG, TDP1, DNAJB13, SLC6A11, TAFA3, GJB2, RAD54L, ANGPTL4, SHISA9, CNTN5, ECSCR, TIGD4, PCNA, FLNA, THBS1, MAP9, NTN3, ISM2, KIF26B, CDCA8, CHRNB3, H2AC21, SRRM4, SOCS2, SLC27A3, CEACAM19, BCL11A, ALDH1L2, ZMYM3, NKPD1, PARD6G, IL7, CD5, PLAC8, KIF1A, POPDC1, EGR2, PNMT, BFSP2, TRIM31, OR6S1, POLQ, TMPRSS13, GSG1L, PLBD1, FOLH1, LRTM1, HIPK4, MALT1, SLFN11, CLDN10, PGA5, JAG2, EPSTI1, SERTAD4, F2R, FMO3, S100A9, RINL, AQP7, LPAR5, KLRG1, MARCKSL1, NRXN1, PCSK7, TCOF1, OLFML3, OLFM2, H2BC26, THEMIS, THRSP, RHBG, CD28, IGFBP5, SLC12A3, TAGAP, ABCG1, PC, ACSL4, SLBP, RGS6, MT1A, ONECUT2, GM2A, GRAP2, GBX1, SLC2A6, SP4, CBX5, IFI44L, UBE2C, TMEM74B, NDRG4, ALOX15, RBL1, KRT78, MYBL1, MSR1, ASPM, CHRDL2, NMUR1, AHSP, NES, EMB, CMBL, DIO2, KRT77, ADCYAP1R1, FAM229B, BRIP1, LCK, GLT1D1, DDI1, FLT3, CGAS, FCGR3A, FAM110D, ARRB2, PDLIM2, IFNLR1, AZU1, CA5A, ABCC9, PDE1B, GEN1, KANK4, SSBP3, BEX5, HEPACAM2, MASP2, NKX3-1, TET1, SESN2, FOXI1, TCF19, KLK6, BMPER, HPX, IL1B, HP, CACNB4, TOP2A, ACAP1, AKR7A2, XKR5, GIMAP1, KLRK1, LRRC17, NANOS1, PKIA, DMGDH, MCM5, S100A12, CD3E, MSX2, DEGS2, FKBP1B, STIL, SCHIP1, GPRIN1, NSD2, IL17RE, CEP72, TFAP2B, SLC9A9, CCL3, ZNF362, MSRB1, PRRT3, CYP24A1, SEZ6, PTGIS, MYB, WDR87, DIAPH3, DCLK1, CDKN2A, CD37, PSD, CD55, ITGAD, CENPE, CCL21, ANKRD55, CD1B, VRK1, FLNC, CCNE2, ISLR2, GUCY2C, KLK11, IQGAP3, NNAT, ISL2, KRT14, CHEK2, CDNF, RASSF10, RAB28, PIP4K2A, TRERF1, CLEC2D, RTKN2, SPRED3, RAB42, GLT8D2, MSH2, CUBN, PODXL2, PRRG3, SRSF12, DMP1, FOXA1, H1-1, ADAMTS4, DNAH11, ALPK3, CHCHD6, PARPBP, H1-4, GATA5, SUSD4, UNC5CL, CCDC170, TBX21, TNFAIP6, ANKRD45, ADAMTS13, COX4I2, CD27, PLAC9, SLC6A1, DCSTAMP, CASS4, PSORS1C2, SLC7A11, PPM1J, WNT3, DAPK2, ZCWPW1, FGD2, CDH19, LRRC7, CD226, HS2ST1, FCN1, RCAN2, MT2A, IFI6, PRR15L, RNASEH2A, BNIPL, AKAP6, SLC29A4, RNF212, RFX7, LEKR1, IKZF3, CAGE1, GPR171, EVPL, CDC14A, ADAMTS14, TAGLN, MATN2, ADAM8, FRMD7, CAVIN4, TSPAN32, POGK, JAML, SMLR1, PPP1R14A, IL18BP, SIX1, AGR2, ENC1, NAV3, CA10, ACHE, ZNF367, CD7, ESRRG, FKBP9, TXK, TOX, TOMM20L, ACTG2, ATAD2, H2BC14, HEY1, TRMT9B, KCNA3, HOPX, SYNPO2L, CCL4, SLAMF1, ETV5, DUT, SLAMF7, HSD17B1, SCNN1G, CNTN4, S1PR5, SPHKAP, HNF4G, BCL6, ADAMTS18, TTK, PKD2L1, INPP5B, CKAP2L, CKMT1B, CCNF, TNNT3, TUSC3, WDR62, CRYM, SMPDL3B, HAND2, CSN3, NFE2, SUSD3, KIF4A, STEAP1, ACKR2, CDH1, GABBR2, DAPK1, ETNK2, VEGFA, ZMAT1, EML1, CTNNA2, LEF1, CHAC1, CYP2J2, SESN3, RGS20, M1AP, HPSE2, TF, SULF1, PDZRN3, NAALAD2, TYMS, CEMIP, BRCA2, ESPL1, DCHS2, CHTF18, SLFN12L, BCL11B, SYNGR4, BICD1, PDK4, ZCCHC24, H1-3, MGAT5B, SPDEF, PRCP, NSL1, EMX2, FSTL4, SERPINA5, HDC, ABCB11, RBFOX1, CAMK4, NCMAP, SNX20, DACH1, CALHM6, PLA2G3, CD40LG, GIMAP7, ARHGAP18, HS3ST2, LIPA, PTPN22, CNGA3, DNAH5, SEMA3C, H2AX, SASH3, EDNRB, HECW1, SOCS3, PLEKHG4, CD180, CD248, RASEF, KIF20A, MGAM, ZRANB3, CDCA4, TRPC3, HRH4, DNAH10, XIRP2, SRD5A1, CD36, WHRN, TCAF2, SLCO2B1, CCDC177, ST18, KIF2C, HES6, PGR, OASL, ANKRD44, IGSF5, RAB15, EHHADH, SV2A, ASF1B, SPATA20, ID1, ENAM, HDX, RTN1, HUNK, ZNF597, GLDC, PER3, PALM3, EVI2A, CIDEC, PKIG, CRYBB3, CD79B, UCHL1, BLNK, ACTA1, INKA2, SLC2A3, COL23A1, SH3GL3, SLC22A31, TRIM9, CLEC4E, SLC6A17, SFRP5, LYZ, CXCR6, SP100, BOLL, CLEC1A, KRT23, DLX3, ESAM, CD84, ZNF536, ATP2B2, MAK, ABHD15, PORCN, FAM167B, NLRP6, KNTC1, CD101, FREM3, SAXO4, NMB, ELOVL6, FAM184A, AGRN, DTL, HSH2D, CCR8, ZDHHC22, HEPHL1, BTN2A1, RAC2, SHISA8, DNALI1, RHBDL3, SLC5A10, MYO18B, SKP2, CD5L, IFI44, EML4, DGAT2, CCNA1, TRPV5, FOXM1, CEBPA, COL8A2, TNFRSF17, LPP, DGKK, CHST6, ATP10D, NRK, PPP1R3C, CEACAM6, HAVCR2, DNAJC12, MCM2, LGALS7B, RUNX3, NASP, CAP2, ZNF345, ACP5, MTFR2, HPDL, HES7, RSPO1, TFPI2, OTOG, WNT4, MYH7, ATP6V0A4, STAG3, GFPT2, SH2D7, ATP2B1, GREM1, PTPRD, EPHB2, KAZALD1, SLCO4C1, IL17REL, ARHGAP19, TIMP1, KRT6A, TPM1, HS3ST5, GCH1, ARSK, FGF10, TLR5, HES1, KERA, SLC11A1, SEMA4G, CAMK2A, BMP7, HBEGF, ORM1, COL17A1, SLC9A7, NUDT13, SYNC, PPP1R14C, EFNB1, PDCD4, RXFP3, SYNM, ESR1, LEPR, HELLS, RRM2, AIFM3, CXCR4, BARD1, ADCY8, CES2, RSPO3, MYH15, AKAP5, PLS1, ADGRE2, SCN7A, CD79A, ACTL6B, OTX1, EIF4EBP1, LRRC15, KCNA6, L3HYPDH, CCN6, RPS6KA1, PLK2, PAK3, BEAN1, PBK, TTLL6, SLC22A23, TRAIP, SLPI, CA8, GATA3, PLSCR4, PITPNM3, LUM, SCRN1, PTPRT, EHF, TRIM34, PCDHB11, SLC4A9, RAB27B, ADGRA1, AGMAT, HSPB7, TMEM98, CAMP, ASB2, PDZK1, MYLK, ZNRF3, H1-5, WDR31, RAD54B, KLK1, BIRC5, USP2, TPCN1, AP1S3, ZNF554, BMP1, SMAD9, SLC27A5, TDRKH, ZNF713, NKG7, LAPTM5, CACNA1B, GSTM1, GP2, ACRBP, ANKRD63, SRL, TROAP, TPX2, ETFBKMT, SRGAP3, DNASE1L3, HBQ1, CEBPE, ROBO1, LMNB2, RIMS2, IL1R2, EPHA6, TENT5C, CENPW, FCAMR, SEZ6L2, SYT2, BAMBI, PRC1, DERL3, NFIL3, SUV39H1, IGSF9, CIT, PRG3, LEP, CENPN, CXCL2, MMP12, RNF223, CLEC4A, DUOX1, CCDC33, CGN, RGS1, WIF1, LRRC4C, ST6GALNAC3, MYOC, FAM151A, ST6GALNAC5, CD1D, CXCL17, ENTPD8, TENM1, ZC2HC1B, TRARG1, SERPINB6, CENPT, TBX20, AIF1, ARHGAP11A, NTRK2, UGT8, KRT83, ELFN1, RGS14, SLC38A11, BPIFB1, NUP210, LHFPL3, NRN1, SKA3, MDGA1, PCOLCE2, AQP5, KRT75, LINGO3, ENPP6, TMEM106C, C6, PIK3C2G, EOMES, CYP27B1, SMC2, PTGER4, COL6A6, HSD11B1, ADA2, TCHH, SVOPL, TRIM7, BCAS1, CDK15, SPIN4, MSI1, CNTN3, RARRES1, OXER1, SQLE, CTLA4, SCNN1A, PLXDC1, IL12RB1, CD244, KRT18, KIF5C, PCDHB16, YBX3, SCIN, SEMA3A, HOXA9, ADRA2C, DBF4B, KIF22, VANGL1, CYP2A13, ANKRD34B, MPV17L, CLEC4F, CLDND2, TMEM106A, PIMREG, SIRPB2, MCMDC2, SMC4, SLCO2A1, GPRIN3, SULT1A1, COL1A2, NYAP1, ZNF804A, CNDP1, TRAM1L1, EGFL7, AKR1C4, PKIB, AMN1, KLK7, TOPAZ1, CNTNAP1, CDC6, CXCL12, RECK, IGLL1, CELF3, CCDC60, NDC80, ZC3H12D, ERCC6L, WDHD1, FGFR4, SOX17, FXYD4, THEM6, FREM1, TBC1D10C, EFR3B, KCNJ15, SLC5A8, NRIP3, NKAIN2, PCDHA5, TFAP2C, CEP135, LTB4R, NECAB2, ZFHX4, GALNT17, BTN1A1, SRCIN1, PHF6, DPYSL5, IDO1, RAB39B, LRRC10, PRKCQ, DHFR, DNAH1, PABPC1L, TLR7, SLAMF8, CXCL8, SPIRE2, CD83, ABAT, CACHD1, DNAH7, BEND6, CYP27C1, CDA, HKDC1, ASGR2, F3, RIMBP3B, DSTN, ATP2B3, CD8B, GIMAP6, LAG3, NAPSA, FCHO1, CA4, NDST3, NPHS1, ZNF618, BPIFA1, GPR156, TNF, CXCL10, FRAS1, GPR87, KNL1, CIP2A, SPC25, XCL2, SEBOX, ELAPOR1, DNAJC9, ADD2, BARX1, KIF11, DNER, FAT2, SACK1D, NR5A1, PADI4, RIPPLY3, PLVAP, TUBA8, DPF3, FAXDC2, BHMT2, HASPIN, ERBB4, H2BC15, RIMS4, RBPJL, PABIR2, VSIG10L, UCP2, ZNF683, ORC1, MCM10, SH2D5, PTPN18, KLRD1, VTCN1, KIAA0319, TRIP13, IL1RN, KCNJ8, ERFE, NUDT11, LRRC3C, CD86, WFIKKN1, COL4A6, LRRC3, SCUBE1, CCL8, PRR11, PRLHR, ELN, LDLRAD1, NPR3, RAMP3, HLCS, SMIM5, HCAR3, NRGN, PLCXD1, CCM2L, KYAT1, CDCA7, LY6E, DSCAML1, PLXNA4, EBF2, CELSR2, H2BC5, LTC4S, CD274, MEI1, PGLYRP1, SLC7A8, ECT2, UNC80, TSPAN33, CST7, DDIT4, SCN9A, HMGCS1, DNMT1, CD3G, CRISPLD1, OAS2, HRH1, AURKB, GIMAP5, SYT1, STING1, SERPINB4, IDS, CRELD2, FABP3, VWA1, TMEM26, SLC39A8, CIITA, POLE2, HTR2A, TRIB3, HS3ST3A1, ASB13, CD300E, ARHGDIB, DUSP26, RGS9, DNAJC22, AK7, CD200R1L, KLHL34, GABRB1, LRP2, TCN1, SYP, SLC13A2, CA13, CFAP210, SH2D4A, COL7A1, PRTN3, NCKAP1L, DCDC1, RRAS, ARHGEF39, BRCA1, RGS4, DMRT2, L1CAM, TRPM2, BTC, RSPO2, UPK1B, FXYD3, EVI2B, OLFM4, STYK1, KLF12, MUC1, ATP6V1B1, MATN4, B4GALNT1, ADAMTS5, E2F7, DRC2, LNP1, FOLR1, NRCAM, STAP1, SLC47A1, SPARCL1, TMEM163, BPI, PLOD2, TRIM14, ITK, LIMS2, LYPLAL1, HS6ST2, ZNF652, ZBED2, LIPT2, CDH20, PLK1, CCDC39, FUT7, TRIM59, IGSF9B, LMNB1, CYP3A4, PTPRO, CARD9, LMX1B, CCDC34, TACC3, LIN9, INPP4B, CD70, CLDN1, CPNE5, BANK1, PTPRCAP, CREB3L4, GNAT3, ATP12A, CKS2, BCAR3, GPR3, FAT3, HMGN1, ASZ1, EPHA10, SHISAL2B, DHRS9, HAVCR1, PIK3R2, SHCBP1, GRP, FAM3D, RNF43, MCM4, PLCH2, IRX5, CDKN1A, XCR1, HMGB2, GGT7, FHAD1, ELAPOR2, CHAF1A, PAEP, CDH16, KCNQ2, SARDH, KRT2, TK1, NLRC3, CSF3R, SLITRK5, ACADSB, CTNNA3, FIGNL1, GALNT8, SLC8A2, SCRG1, FAM124B, CD1A, DAB1, PRR7, MPO, TBX18, TMEM121B, TRIM29, CILP, ARFGEF3, DKK2, CDC45, CAPSL, DCX, INSRR, CLMN, TESC, RIMS3, FRMPD1, CAPN6, KIF20B, COL1A1, CA9, RNASE7, PRSS2, ABCD4, CILP2, MXD3, SIM2, CCL26, KRT5, FGFR3, FXYD6, CD163, GPR17, GAL3ST1, PLPPR1, ESYT3, TGM2, TRAT1, GUCY1A1, FAM234B, LAT, PDE11A, SCD5, TREML2, IFIT1, BIN2, UHRF1, PFKFB3, PCDHB8, NEXN, XRCC2, BEGAIN, GARIN2, CYTIP, SERPINE3, WDR72, NECTIN1, BNIP3, CCL20, FCAR, SAA2, KREMEN1, OR10AD1, SCIMP, H2AC11, RGS5, CNTNAP2, PTPRC, CYP4B1, UBD, CCL2, MILR1, TSPAN1, MMP9, OPTC, RGS22, TMPRSS3, TRAF3IP3, PYGM, BTN3A3, TRPV1, WT1, ADCY2, RAD51, ADAM12, POLD1, CHST8, SGCG, LGI4, CRTAM, PIK3R3, E2F8, PPP2R2C, CCHCR1, LRTM3, ARHGAP15, SUFU, SPC24, ADRB3, HACD4, PGF, CCL22, TECTA, SAXO6, KCNC1, DTNA, SH2D1A, CELSR3, ZWINT, GRIA3, CD38, HJURP, RIMBP2, PSRC1, SAMD13, ICOS, PLCH1, CAPN3, ACACB, PLN, AFF2, H2AC14, ATP1A4, CHODL, GPAM, KIF15, DBF4, LCN2, PAPLN, CARNS1, ZNF84, FCER2, GLP1R, PKP2, MXRA5, KCNE3, SLC39A2, PEG10, TNFRSF21, USP17L5, CLCN1, P2RX1, ZNF285, NRXN2, SLAIN1, WNT10A, GPR84, DTNB, SLC39A14, FCRLA, BBIP1, ADORA1, SMCO3, AURKA, TBX3, GPX3, RORB, CCL14, CHRNA5, SYCP2, SERPINF2, MDGA2, CORIN, GSR, TTC22, SAC3D1, DOCK2, SERINC2, RRM1, CPA4, CXCR3, ANGPTL5, CHST4, MDH1B, RGS2, GNG11, APOA4, KCNG1, PDE4C, SLC12A2, APOE, SCEL, SLC26A2, LY9, PMEL, COL21A1, FANCB, GRB14, MAP4K1, MAB21L3, CIMIP2B, CD207, LRRC32, DPP10, LTBP4, NUAK2, FASLG, GSC, RRAD, TARP, MBL2, DSP, ZAN, MCM3, ATP2A3, FHL1, KCNJ3, BTLA, OMP, NOX4, LCNL1, EPHA7, FN1, VSTM2L, CBLN3, LGR6, RAB9B, ARHGEF28, KCNS2, CCR5, FER1L6, CDH10, TCF7, RNF183, MARCO, CENPK, MCHR1, BTK, TMOD4, CDK5RAP2, DBX2, CLEC7A, THY1, GMNN, SLC2A5, TUBB2B, SPOCK2, MMS22L, SEZ6L, CPLX2, KIAA1328, TTC36, CD19, COL6A5, ZBTB8B, CPA3, RTL1, CTSW, WEE1, LPXN, PRKCB, SLC6A14, TEK, PLK4, FUT5, GPR174, PTPDC1, ADORA2B, EXOC3L1, SORBS1, CHRNA10, SPAG5, ZNF461, VWA3B, CLCA2, TSSK4, KCNN3, PEX5L, EOGT, DEUP1, GIMAP8, CD40, KIF23, CX3CR1, GRIA1, CCDC148, RIPOR3, FCGBP, MAOB, MANEAL, H2AC20, HCST, RALGPS2, ARC, DRC11, CNKSR2, ZSWIM5, SPRY4, RPGRIP1L, HYLS1, SLC37A2, NUSAP1, SORCS2, STK33, ANGPTL1, CDCA5, STXBP5L, SCML4, ITGA8, CSMD2, NUGGC, SORL1, CDKL3, FSBP, PGM5, MRC2, NKAIN3, H2BC18, GPC5, CCDC121, MSI2, CCR2, ADD3, CAPN8, BUB1, CDKL1, LYPD3, ADGRV1, NRG2, BUB1B, CRYGS, NLRP1, E2F2, LOXL4, SAXO1, NEK2, IL15, FZD5, NHERF4, B4GALT6, USH2A, CD1E, CKAP2, P2RY11, LRTOMT, ABCA7, FANCI, TMEM132E, TUBE1, SIDT1, PGLYRP2, TNC, NOAZFP, SBSPON, GPR19, VNN1, ZDHHC2, CDHR2, PATZ1, SCN2A, SLC34A3, CYSLTR1, TTC29, KIT, RMI2, LBP, GINS4, CRACR2B, ATL1, B3GALT5, TMEM37, POU2AF1, NDE1, DENND1B, MKI67, CDH23, FOLR2, MAP3K13, RALYL, KIF3C, NEURL1, MAB21L2, KRT1, LIPE, WBP1, TCAIM, NINJ2, IFI27, PRSS22, DNM1, EBF4, TREM1, ELFN2, TMEM239, NME8, GINS2, DMPK, KCNJ10, POF1B, EXOC3L2, PPARGC1A, OBSCN, CLCA1, BDNF, ERC2, COL11A1, ADGRE1, TGM3, CD247, GPC4, H2AC25, RNLS, CMTM3, ETV4, CAPN5, PARVB, MAP1A, MPZ, MYH11, CA12, B3GALT1, PRUNE2, NRIP2, TMEM123, TFF3, GPR135, PIEZO2, MAPK10, PRIM1, USP49, GPA33, RPL3L, CERKL, SLC38A5, RAB20, MYCL, CACNA1F, ZNF850, ITGAX, NFASC, MEGF10, SGO1, PROKR1, REM2, ITIH2, CAV1, CXCR2, ACTA2, CLIP4, LOXL2, NCKAP5, ITGAL, S100A8, ZFP36, SEL1L3, HPCA, GRIP1, RHNO1, FBXL13, CYP2B6, RASD1, GPR31, SOX18, BMX, IGFALS, SAMHD1, TTPA, MAPK12, LMOD1, MAFF, DAO, MOAP1, LPO, ALCAM, CCL19, SEMA6D, CLEC11A, ADGRF1, GSTCD, HEATR4, GPR22, DEF6, CACNA1S, CD59, USH1C, ARHGAP20, TIFAB, CA11, TSNAXIP1, SLC27A2, SOD2, PER2, AKAP7, MGST1, ADGRG5, CHRNB4, RAMP1, CFAP92, RAB38, ANLN, ITGAE, FMNL2, HOXC8, PCDHB2, COL25A1, APOL6, SPNS3, C1QTNF6, SIGLEC15, CD2, MZB1, MYO5C, SNCA, GPR143, TRPS1, SOX6, PCK1, AGT, ZNF185, ISLR, ARHGAP26, PPP1R9A, P4HA3, TOX3, ARTN, DMRTA1, SULT6B1, INSM1, GNG13, ENTPD3, PPP1R15A, TRPV3, PROX2, ATF5, ST8SIA5, LDB3, PAX5, ZKSCAN7, KYNU, CPQ, SAMD5, CSN1S1, HMGB3, CBX2, LRRC10B, CPZ, LYPD1, NAALADL1, STRA6, GALNT15, CRABP2, SLC9B2, HAS3, SLC38A8, YDJC, CCN2, SULF2, APOBEC2, RASGRP1, SSC5D, WNK4, CYP51A1, TGIF2, GPR183, DTYMK, CCND1, A2ML1, VPS37D, GPR37, FUT2, MCAM, CEBPD, COL9A2, PCNX2, POSTN, DACT2, VWA2, PKDREJ, TSKS, PTPRZ1, GDA, TTC34, NCS1, CDHR5, SLC1A3, SORCS1, NFATC2, CCR10, SFXN5, PDCD1LG2, PLEKHA6, LRRC9, CLSPN, MISP, POPDC3, MME, ACSBG1, KLHL13, PRRX2, ATP6V0D2, IL10, ARSI, RHPN2, FCRL5, BCL2L14, NOX5, RACGAP1, ACTC1, ZAP70, GDF10, ZSCAN12, C1QL3, NCAPG2, MOXD1, CCNB1, RAD9B, AFAP1L2, PDE1C, PCBP3, SLC7A10, GASK1A, TMEM132C, VMO1, LILRB3, COL9A3, SERPINB13, SPIB, SLC26A4, MYL9, PLD4, APOBEC3A, FLACC1, GJB5, GLYAT, REPS2, PAPPA2, RFLNA

Column: 12864_2018_4974_MOESM11_ESM.xlsx-13_trans_relation1-Unnamed_6
Caption: Similarly, a total of 459 potential target genes in trans of lncRNAs (Additional file **11**)  Predicted target genes and mRNAs of DELs (in trans). (XLSX 84 kb)
Genes (394): PTRH1, AASDHPPT, PDE4DIP, PAICS, GCLM, TMEM33, DNAAF2, IL33R, SRD5A1, RHOT1, WDR73, PLD1, MYLK3, ZBTB26, DENND2A, PDLIM5, ALG1, CLDN18, ENPP6, EIF2AK2, MRPL51, CHMP1B, ARL11, RTTN, TCN2, CUL4B, TMEM164, SKIC3, FGFR1OP2, RASSF2, RAB32, ZNF674, TXNDC16, HAUS8, KCNS3, FOXRED2, TNFRSF10D, ICE2, FCGR2C, EXOC7, HHLA1, RAPGEF5, DZIP3, IL1RN, GNG10, CDNF, AMHR2, SLC9A4, SELE, SLC5A1, LYPLAL1, DCLRE1B, DDIT4L, IKZF1, TENM4, KCTD6, ACMSD, LYZ, CIAO1, YEATS2, POLR3GL, GCA, PRLR, ADGRG4, MAMLD1, CCNYL1, NIF3L1, ANKRD34C, NYX, ARHGAP28, TNFSF9, SMUG1, PCDHB16, ZFP41, GCNT3, ITGAV, ZNF875, IMMP1L, RAMP3, ST3GAL1, DGKI, CPE, ANKRD42, APCDD1, PPCDC, TTF1, ZNF627, TMEM169, B3GNT6, SGIP1, NMUR1, WHR1, HACD4, RFLNB, GIMAP2, TRMT44, ARL16, GYG2, ST8SIA6, EXPH5, PIGV, OIP5, ABCE1, APOLD1, ZNF43, SETDB2, ACOT2, SP110, CA9, SIGLEC10, C1D, TRIM72, SASH3, LGALS3BP, SLC10A5, IPCEF1, TRIM21, NUCKS1, DPH3, PPM1K, GNE, ASB15, MXI1, CNGB1, PFAS, TRPV1, IGFBPL1, ZNF679, DCAF10, METTL2B, COMMD8, ZFX, IL17RA, TMC1, STING1, RAD54B, CYB5D2, GUCY2F, DSG1, RABGAP1L, NAT9, MOSPD2, STX17, KLHL34, P2RY8, UBA5, TNS4, TTLL7, BEST1, SEC23A, ABCB7, SERPINB5, TMEM201, PPP1R15B, SLC20A2, RUBCNL, NUDT7, MMGT1, CTC1, RPL22L1, ATP1B4, TSLIG1, ACP3, SLC38A6, SOCS6, MPHOSPH8, CREG2, FAM114A1, KCNJ16, HAS3, CLDN20, LGR4, RPA2, EVI5, ST6GAL1, BRI3BP, HCLS1, TRIM24, FGF2, GPATCH2L, LAMP3, LENG8, CCNL1, NONO, SYTL4, CD80, DNAJC24, DUSP22, HAUS3, BTC, GLT8D1, CXCL12, POLR3A, BARD1, ZNF774, THAP5, URB2, IL1B, PNMA2, ALOX15, CCDC146, XG, UPK1B, CLIC2, RBM12B, GSDME, LHFPL6, G6PC1, ATG16L2, RASEF, RSPH3, ZNF514, SOX13, GPCPD1, SYT12, ABCA6, RFC5, NPL, PIGM, DSEL, ANKRD39, ZMYM6, ATP6V1G2, RHBDF1, SLC19A3, MTHFD2L, PABPC4, IFNGR1, TKTL2, FKBP14, IGSF3, ZBTB33, RNASE12, CEP19, RPS6KA3, SLC16A1, ZNF227, SULT6B1, PAOX, SLC24A2, ZNF215, GSTCD, AMOTL1, CLEC7A, TCEANC, SETMAR, USP16, UPP2, LRRC8B, SUSD1, SYT2, MITD1, LGALS12, PEX6, SLC51B, TRMT10A, FBXO47, MIMS2, IMPACT, CFLAR, FAM20B, SCAMP5, VDR, SMIM13, BCAR3, TAF8, NXPE4, AFAP1, TRIM16, ABCA10, NPY2R, ANO3, SLC60A1, PTAR1, ZNF677, CCDC90B, EXTL1, PI15, S100A1, TICAM1, SLCO1A2, IL1A, KCNE3, GOLGA4, SERPINA3, ASCC1, DDX21, ASPRV1, SOX21, SLC1A2, ZFP30, RBMS2, SSH1, POLR2K, SMC6, NLRC3, ABCC9, WNT10A, WDR97, NIPAL4, USP40, CLMN, HTR3E, TNFRSF19, ZDHHC20, CA5B, EDEM3, ALS2CL, MMP1, CALHM5, ZNF34, MAGT1, CMPK2, CPNE1, VSTM1, THAP6, ILDR2, NFRKB, GCH1, AAK1, LIFR, LIX1, GNA13, SLC15A2, HSD17B13, FAM177B, FAS, SYT13, OSMR, POGLUT3, PAIP2B, DDX39A, PLA1A, PEX11A, RBMX, PALS1, ZCCHC18, CDK16, GPR183, CHST6, GINS4, ZBED1, ERBB3, B3GNT2, LYSMD2, TMEM278, TTC39B, FUT1, HERC1, AGL, ANXA5, SETX, ARID4B, PNMA8B, FAM107A, AQP4, MOSPD1, ITGB3, NLRX1, GPR20, TDRD12, MRPL53, SASH1, RNF114, BTN2A1, IL10RA, ATCAY, RHOF, NFE2L2, SLC25A34, SHISA7, TNFRSF1A, SRP54, WFS1, IL17B, RPAP2, IRF4, FGD6, CDKN1A, MAPKAPK5, CRYZ, LRRC30, MFSD11, PNPT1, TMED10, CYP19A1, CSF2RB, CYP4V2, CYB5D1, SELL, EEF1AKMT1, VMA21, KCND3, GAS7

Column: 12864_2018_4974_MOESM9_ESM.xlsx-Sheet1-Additional_file_9_Stage-specific_expressed_genes_in_the_dry_or_lactation_periods
Caption: Totally 23,4**9**  Stage specific expressed genes in the dry or lactation periods. (XLSX 21 kb)
Genes (64): GLYAT, OR6S1, ANKRD55, SPINK6, SEZ6L2, SDR16C5, DAO, VSIG1, CHRNB3, HAVCR1, CHRNB4, CCNA1, RGS17, AXDND1, OTX1, SCG2, LRTM1, PRLHR, CDHR2, RALYL, ZDHHC22, TEX13A, SLC4A9, GAL3ST1, KRT76, XIRP2, TMPRSS3, GPR3, CELF3, NMUR1, CYP27C1, KLRF2, MAPK10, SLC14A2, ACTC1, THEM5, WNT3, TRAM1L1, NLRP6, ZNF483, CCDC177, PRG3, PRDM14, DMP1, OOSP1, AZU1, CMTM5, LIPC, KCNJ3, NWD1, MBL2, SEBOX, SLC27A2, TTC29, CD1B, PRSS2, HPX, PAQR9, KRT2, ACTL6B, TTC34, KRT1, CPLX2, AHSP

Column: 12864_2018_4974_MOESM10_ESM.xlsx-11_cis_relation-Unnamed_6
Caption: A total of 47 potential target genes in cis of lncRNAs (Additional file **10**)  Predicted target genes and mRNAs of DELs (in cis). (XLSX 24 kb)
Genes (73): THBS2, FDPS, NADK, HMGXB4, TMCO6, IL1R2, SORBS2, SOCS1, CENPH, MAP3K7, DCLK1, FDFT1, LZTFL1, CD2AP, DGKD, FGF9, FYN, NRIP1, TNKS2, GSTK1, SOX21, STAT1, CNIH1, SS18, SLC44A1, SLC10A7, ADGRG6, BRAP, SLC30A9, CD5, SEL1L, LSM3, DACT2, SDR42E2, GRAMD1A, YY1, CDK1, RUSC1, CD14, BRCA1, SOD2, FZD7, ESRP1, TBCA, CXCL12, ST3GAL5, KCNA3, CDKN3, SLC25A29, WEE1, PTPN13, SLCO2B1, FLVCR1, SLC39A13, SULF1, SOCS2, LRRC4C, EML4, NFKB1, SLC10A6, TOM1, REEP2, CCNB1, SFMBT2, KCNQ5, CPM, SMC5, SLC35E2B, ITGA6, RASSF8, GSTT4, TBC1D16, EGR1
